Paper: PMC2686754
Gene lists read by software from the paper's tables and supplementary files (Rummagene). Names were converted to human gene symbols, whatever the organism studied; row order is not kept.

Column: 12079_2009_Article_48.nxml--CCN_family_member
Caption: Like many extracellular matrix (ECM) proteins the CCN family of proteins (Table **1**)  Alternative names of the CCN family membersCCN1CCN2CCN3CCN4CCN5CCN6
Genes (6): CCN2, CCN5, CCN1, CCN3, CCN6, CCN4
